Gene lists read by software from the paper's tables and supplementary files (Rummagene). Names were converted to human gene symbols, whatever the organism studied; row order is not kept.

Genes (67): ACKR2, APOE, CDKN2A, CEBPB, CHUK, CSF2, CTNNB1, DOCK8, EBF1, EGR1, FADD, FAS, FZD9, HOXA10, IFIH1, IFNAR1, IFNB1, IFNG, IKBKB, IKBKE, IKBKG, IKZF1, IL10, IL10RA, IL1B, IL4, IL6, IRF3, IRF5, IRF7, JUN, LIF, MAVS, MYD88, NFATC2, NOS2, NR1H2, NR1H4, OGA, PARP1, POR, PPARD, PPIF, PSEN1, PSEN2, PTGER4, RHO, RIGI, RPSA, SAMSN1, SASH1, SOCS1, SPI1, STAT1, STAT2, STAT3, STAT6, TBK1, TGFB1, TICAM1, TLR3, TLR4, TLR9, TNF, TP53, TP73, TRIM24
Column: supp_gr.240093.118_Supplemental_Table_S5.xlsx-A-IPA_pathway
Caption: Supplemental Material

Genes (213): AADAT, ABCA2, ABCC3, ACAT1, ACOT12, ACOT8, ACOX1, ACP5, ACSBG1, ACSL4, ACTN1, ACVR2A, ACY1, ADCY1, ADCY2, ADCY3, ADCY7, ADCY9, ADH4, ADH7, ADRB1, ALDH1B1, ALDH9A1, AOX1, AP1G2, APOB, AQP2, ARHGEF1, ASMT, ASPA, ATF6B, ATG5, ATG7, ATP1B3, ATP2B2, ATP6V1D, B3GNT5, B4GALT3, B4GALT7, BCAT2, BST1, BTD, CACNA1S, CALM1, CD14, CD28, CD40LG, CGA, CHPT1, CHRNA6, CLCNKB, CNGB1, CNOT7, COL6A1, CPEB3, CPS1, CSNK1G3, CTU2, DAAM1, DAB2IP, DAO, DNM1, DNMT1, DNTT, DRD3, ECHS1, ELOVL4, ELOVL6, EME1, FGF13, FOXO1, FUT9, FXYD4, G6PC2, GABRA4, GALNT18, GALT, GART, GGT7, GLS, GLUL, GMDS, GNAI3, GNAQ, GOT2, GPT, GRIN2B, GRIN2D, GTF2B, HIBADH, HK2, HKDC1, HMGCS1, IDH3A, IFNGR2, IKBKB, IL17D, IL3, IL6, IL7, INPP5E, ITPR1, ITPR2, ITPR3, JAG2, KCNK10, LAMA3, LARGE1, LDHB, LHB, LIPT2, LSS, MAN1C1, MAN2C1, MAP3K14, MAPK3, MAPK8, MAPK9, MAPKAPK2, MASP1, MLKL, MMUT, MOGAT2, MRPL15, MT-ATP8, MTM1, NAGA, NCF2, NDST1, NEDD4L, NFATC3, NFKBIB, NOX3, NPAS2, NT5C3A, NUP62, OXSM, PAK6, PAPSS1, PDE7B, PDHA2, PHKA1, PIGP, PIK3CB, PIK3CD, PIK3R2, PLCB3, PLD1, PLIN4, PLPP1, PNPLA2, POLD3, POLL, POLR1C, PPP2R5A, PPP3CC, PRKAA2, PRKACA, PRKACB, PRKAG3, PRKCA, PRKCH, PRKD3, PRKG1, PRODH, PSMA5, PSME1, PTGS1, QDPR, RAP1A, RFC2, RFNG, RPA3, RRM2, SDHA, SDR16C5, SDSL, SELENOI, SGPP2, SGSH, SHMT2, SKP1, SLC1A6, SLC25A10, SLC2A1, SLC40A1, SLC4A5, SMAD3, SNRPA, SORBS1, SPCS3, SPHK1, SRD5A3, ST6GALNAC6, STX5, TAT, TBX21, TG, TGFB2, TIGAR, TKTL2, TNFRSF14, TP53, TPK1, TRAF6, TSG101, TXNDC12, UGT2A2, UGT2A3, UQCRQ, VCAM1, VKORC1, WWTR1
Column: supp_gr.240093.118_Supplemental_Table_S5.xlsx-C-Unnamed_3
Caption: Supplemental Material

Genes (206): ABCB6, ACACB, ACADS, ACP1, ACSL1, ADCY5, ADCY7, ADIPOR1, AGA, AICDA, AKT2, AKT3, ALDH7A1, ALDH9A1, ANAPC13, AOC1, AP3D1, APAF1, AQP1, ASS1, ATF2, ATP1B3, ATP1B4, ATP6V1D, ATP6V1E1, AVPR1B, B3GNT2, BAAT, BCAT1, BCKDHB, BECN1, BEST2, BTG4, C1GALT1, CACNG5, CAMK2D, CD34, CD36, CFL1, CHST10, COQ5, CREB3L2, CREB3L4, CREBBP, CRKL, CTLA4, CX3CL1, CYBA, CYCS, CYP2R1, DARS1, DCTN6, DGKA, DLAT, EIF4E2, ELOVL2, ERBB2, ETS1, FABP7, FBP2, FLT1, FN1, FOXG1, FUT8, GAB1, GABARAP, GABRA4, GAD1, GALK1, GCH1, GCK, GCLM, GLS2, GLUD1, GLUL, GNAI1, GNAI3, GRIN2A, GRM1, GRM5, GSTA3, GUSB, HACD4, HK1, HKDC1, HLCS, HMGCS1, HPSE, HRAS, HS6ST3, HSD17B12, HSPA1A, ICOSLG, IDH3B, IDO1, IFNA1, IGF1R, IL1B, IL22, IL4I1, IRS2, ITGB8, JAG1, JAK3, KCNQ1, KDSR, KIT, LALBA, LHPP, LIAS, LIFR, LPCAT2, MAOA, MAP2K1, MAP2K4, MAPK10, MAPK11, MAPK7, MAPK9, MC1R, MED1, MLH3, MOB1A, MRE11, MRPS2, MUTYH, MYH2, MYLK3, NAGS, NCBP1, NFS1, NRAS, NXF1, ORAI1, PANK1, PCCB, PCK2, PCYT1B, PER3, PIDD1, PIGV, PIK3CB, PIK3CD, PIK3R1, PIK3R3, PKM, PLA2G4E, PLA2G4F, PLAAT3, PLCB4, PLCG2, PLCZ1, POLD4, POLR1F, POLR3F, POP5, PPP2CA, PPP3R1, PRKCA, PRKCB, PRLR, PSMD13, PTGDS, RASSF6, RCVRN, RHOD, RNASEH2A, SDHB, SEC24B, SETD1A, SHC4, SHMT1, SMAD5, SNRPD3, SOD1, SORD, SRP14, SRR, ST3GAL1, ST3GAL2, ST3GAL3, ST6GALNAC4, STAT2, STK36, SUFU, TAP1, TBK1, TBL1X, TBPL2, TCN2, TFPI, THTPA, TNNC1, TUBA8, UBE2E1, UGT1A5, UGT2A2, UPB1, UPP2, UROD, VAMP4, VDR, VPS37A, XPA, XYLT1, ZMPSTE24
Column: supp_gr.240093.118_Supplemental_Table_S5.xlsx-C-Unnamed_4
Caption: Supplemental Material

Genes (200): A2M, A4GALT, AARS2, ACAP2, ACAT1, ACSBG1, ACSL3, ACSS2, ADCY2, ADCY6, ADCY9, ADCYAP1R1, ADH5, AGXT2, ALDH3A1, ALDH3B1, ALDH6A1, ALDH9A1, AQP1, ARSA, ASS1, ATP1A3, ATP1B1, ATP1B3, ATP6V1E2, AURKA, B3GALT5, B3GLCT, BBC3, BCAT2, BCL2L11, BLVRA, BMP4, CALML4, CBLB, CD40LG, CFTR, CGN, CHPT1, CHST5, CLCA2, CLTA, CNDP2, COL1A1, COL22A1, COQ2, CREB1, CREB3L2, CREB5, CS, CSGALNACT2, CYP11B2, CYP7A1, DCHS1, DCLRE1C, DDB2, DGAT1, DLG3, EHHADH, EIF4EBP1, EIF6, ELOVL5, ENPP1, FMO1, FOS, FOSB, FST, FZD10, G6PC3, GAB2, GABRA1, GALE, GALNTL5, GGT1, GLUD1, GLUL, GNAQ, GNB5, GNG3, GRB10, GSK3B, GSS, GTF2I, H6PD, HADHA, HEXB, HEXD, HK3, HMOX2, HS6ST2, HTR2B, HTR3B, IDUA, IFNA1, IFNA7, IGF1R, IKBKB, IKBKG, IL17A, IL21, IL4, INSR, IQGAP2, ITPR2, JAG1, KCNJ4, KIF7, KRAS, LHB, LIG1, LIG3, LIPT1, LITAF, LPGAT1, LRRC4, LYN, MAML3, MAP2K3, MAPK10, MAPK3, MGAT4B, MOCS2, MOCS3, MTR, MUC5AC, MYC, MYL4, NADK, NECTIN3, NME6, NOS2, NPR1, NR1I4, NSDHL, NUDT19, OGDH, OXSM, PAK5, PAK6, PAPSS1, PARP4, PDHB, PDX1, PFKFB1, PIGU, PIK3CA, PIK3CB, PIK3R1, PIK3R4, PIWIL2, PLA2G4A, PLA2G4D, PLCB1, PLCB3, PLCB4, PLCG2, PLPP2, PMVK, POLR3B, POMT1, PPCS, PPP1R1B, PRKCB, PRKDC, PRPF19, PSMA6, PSPH, RAC2, RAD54L, RBX1, RNASEH2B, RPA1, RPN1, RPS27A, RRM1, SCNN1A, SDHA, SDSL, SEMA6C, SIRT1, SKIC8, SLC25A31, SLC26A7, SLC27A4, SLC5A6, SLC9A1, SMG6, SPCS2, SRF, STAT5A, STX17, TCF7, TECR, TNF, TNN, UGT2A2, VAV2, VAV3, XDH, YWHAH
Column: supp_gr.240093.118_Supplemental_Table_S5.xlsx-C-Unnamed_5
Caption: Supplemental Material

Genes (205): A3GALT2, ABCG1, ACACA, ACADM, ACADS, ACAT2, ACVR2B, ADCY6, AFDN, AK5, AK8, ALAS2, ALDH1A3, ALDH2, ALDH3A2, ALDH3B2, ALDH6A1, ALDOB, ALYREF, AP3M2, APOA1, AQP3, ATG10, ATP1A1, ATP1A3, ATP1A4, ATP1B2, ATP6AP2, ATP6V1B1, B3GALT4, B4GALT2, BCAT1, BMPR1A, BPNT1, BST1, BTK, CACNA1A, CALM1, CALM2, CAMK2D, CARD11, CBL, CD3D, CD4, CD79B, CD8B, CEL, CEPT1, CHEK1, CHIT1, CHRNB2, CHST14, CHUK, COX11, CPA3, CPT1B, CSF2, CSHL1, CTSF, DDB2, DEPDC5, DHFR, DLAT, DMGDH, DNA2, DOLK, DPM2, DPYD, E2F4, EFNA4, EHMT2, ENPP3, EP300, EVC2, EXO1, F2, FBP2, FDPS, FGF11, FGF5, FZD9, GABRA6, GALNT6, GCLM, GFUS, GGT5, GLB1, GLUD1, GLYCTK, GNAI2, GNB1, GOT1, GPT, GRB2, GRHPR, GRM3, GSK3B, GSTO1, GXYLT1, HACD3, HARS1, HES1, HESX1, HEXB, HK1, HPRT1, HTR1B, HTRA2, IFNA4, IFNA7, IFNE, IKBKB, IL12RB2, KCNMA1, KCNN4, KMT2D, KRAS, KYNU, LSG1, MAP3K1, MAP3K5, MAPK12, MAPK13, MAPK15, MOCS2, MPV17L2, MT-CO3, MTMR3, MYH7B, NAT2, NDST4, NOS3, NPR1, NR4A2, NRAS, NSF, OLAH, OXCT1, PABPC1, PARD3, PDGFRB, PDHA2, PDXP, PER1, PGAM5, PGLS, PGM1, PIGR, PIK3CB, PIK3R1, PLA2G10, PLA2G2D, PLA2G2F, PLA2G4B, PLA2G4D, PLB1, PLCB1, PLCB4, PLCG2, PLPP2, POLD1, POLL, POLR2E, POLR3C, POMGNT1, PRKACA, PRKACB, PRKAG1, PRKAG2, PSMB2, PTEN, PXN, PYCR2, RAC1, RAD51, RAF1, RELA, RFK, SCP2, SDS, SEPHS1, SHMT1, SLC24A1, SLC25A5, SLC7A8, SNAP23, SORBS1, SOS1, SRC, SRPRA, ST3GAL3, STS, STX1A, TAF5L, TAT, TBXAS1, TEAD1, THBS4, TTF1, TUBB, TYMS, UGT1A9, ULK1, VAV1, VAV2
Column: supp_gr.240093.118_Supplemental_Table_S5.xlsx-C-Unnamed_6
Caption: Supplemental Material

Genes (198): ABCA3, ABCC1, ACACA, ACADSB, ACAT1, ACSL1, ACSL3, ADCY2, ADCY3, ADCY6, ADCY8, ADCY9, AHCY, AKT1S1, AKT3, ALDH5A1, ALDH7A1, ALPG, ALPI, AMH, APEX1, AQP4, ARRB2, ATF6B, ATP2B4, ATP4A, ATP4B, ATP6V0E2, ATP6V1G2, B3GNT4, B4GALT2, B4GALT4, BABAM2, BCAT1, BLVRB, CACNA1A, CACNA1D, CACNA1S, CALM3, CAMK2D, CASP7, CCL4, CCND2, CCNH, CD79A, CH25H, CHST15, CNDP2, CNGA3, COL4A3, COQ7, CPS1, CPT1A, CPT1B, CREB1, CRPPA, DEPTOR, DGKK, DHDH, DPM1, ELOVL5, ENTPD8, EPN3, ESR1, ETHE1, EXTL2, F3, FCGR2B, FERMT3, FNTB, FRAT1, GABRB1, GAD2, GBE1, GBGT1, GCK, GCSH, GNAI1, GNAI2, GNG13, GNGT2, GOT1, GOT2, GPX3, GRB2, GRIN2D, GRK1, GRM2, GSN, GTF2E1, HAAO, HEXA, HK2, HMOX2, HSP90AA1, HSP90B1, HSPA5, ICAM1, IGF1R, IL10RA, IL5, IL7R, ISYNA1, ITPR3, KCNMB1, KIR3DL2, KMT2B, LDHA, LPIN1, LSM6, M6PR, MAPK1, MAPK11, MAPK13, MAPK8, MBOAT1, MCEE, MEIS1, MIOX, MLH1, MTHFD1L, MTTP, NAT1, NECTIN2, NEU2, NFKB1, NFKBIA, NHEJ1, NME1, NRAS, NT5C3B, NTRK3, NUDT12, NUDT16, NUMB, NXT1, NXT2, P2RX7, PAH, PAK2, PANK4, PCK2, PCNA, PCYT2, PFKFB2, PFN4, PHOSPHO2, PIAS3, PIGS, PIK3C3, PIK3CA, PIK3CB, PIK3R3, PLA2G2F, PLA2G4B, PLCB1, PLCB2, POLE2, POLR2H, POLR3D, POMT1, PPP1R12B, PPP1R1A, PPP2R2B, PPP3R1, PRKAB1, PRKAB2, PRKAG2, PRKCG, PSME1, PTCH2, PTEN, PTGER3, RAB8A, RAC1, RASGRF1, RASSF4, RHOA, RIMKLA, RPL41, RXRA, SCLY, SCNN1G, SEC22B, SHMT1, SLC17A7, SLC4A4, SLC8A1, SLC9A3, SMOX, SMPD1, SOAT2, SPIRE1, ST3GAL2, SUCLG1, TFEB, U2AF1, URM1
Column: supp_gr.240093.118_Supplemental_Table_S5.xlsx-C-Unnamed_7
Caption: Supplemental Material

Genes (199): ABCB5, ACHE, ACOX2, ACP2, ACSL5, ADA, ADCY5, ADCY8, ADRA1B, AKR1B10, AKT2, AKT3, ALDH1L2, ALDOB, ALG13, ALOX15, ALPG, ALPI, AP4M1, ARAF, ARF6, ASPA, ATP1A4, ATP1B1, ATP1B3, ATP5MC1, ATP6V0A1, ATP6V0A2, AVP, BCL10, BCL2L11, BDH2, BLVRB, BPGM, BPNT2, CACNA1S, CACNG2, CALM1, CALML4, CAMK2D, CAMK4, CAMKK2, CASP3, CCL5, CCND1, CD36, CD55, CFI, CHMP4B, CHPF, CHUK, CLDN18, CLTC, COL1A1, COLGALT2, COQ3, COX7B, CPEB4, CSNK1G2, CTBP2, CX3CR1, CYB5R4, CYLD, CYP1A2, CYP27A1, DAGLB, DCLRE1C, DDC, DHDDS, DLD, DUOXA2, ECHS1, EIF1AX, ENO3, EOGT, EP300, EPHA2, EPOR, ERCC3, EREG, EXT1, FADS2, FANCL, FGD3, FKRP, FOSL1, FOXO3, FUT1, FUT9, GABRA1, GABRE, GADL1, GALNT2, GAMT, GGH, GLB1, GNAI2, GNG11, GNG13, GNG2, GNG4, GOT1, GOT2, GP6, GPR156, GRHPR, GSK3B, GSS, GTF2E2, GYS1, HACD3, HEXA, HIBCH, HMGB1, HRAS, HSD17B6, IDH1, IFNA13, IGF1, IL13, IL4I1, INSR, IRF3, JAK2, KLK1, KRAS, LIG1, LSM6, MADCAM1, MAOB, MAPK12, MAPK14, MCCC2, MSH6, NAT2, NECTIN4, NT5E, PABPC4L, PARD6B, PCYT1A, PDXK, PGM2L1, PIGT, PIK3CD, PIK3R1, PIK3R2, PLA2G1B, PLA2G4C, PLA2G4F, PLCB3, PLCE1, PLPP1, PLPP3, POLA1, POLR2J, POP7, PPP2R2C, PPP3CA, PPP3CC, PRKAB2, PRKACA, PSAT1, PSMD1, PTAFR, RAB27B, RAF1, RALGDS, RAP1A, RAPGEF4, RHOA, RORA, RPA3, SEC61A1, SELENOS, SEPHS2, SGPP2, SLC17A7, SLC26A3, SLC5A1, SMAD1, SPIRE2, SPTLC2, ST3GAL1, ST6GALNAC5, STEAP3, TCF7L1, TDG, TEAD4, TGFB1, TH, THRB, TM7SF2, TRAF6, TST, TUBB2A, UBB, VAMP2, VAMP7, VNN1
Column: supp_gr.240093.118_Supplemental_Table_S5.xlsx-C-Unnamed_8
Caption: Supplemental Material

Genes (197): AADAT, AASDHPPT, ABCG5, ACAT2, ACER1, ACSL4, ADCY4, ADCY5, ADCY7, ADCY8, ADCY9, ADORA1, AICDA, AKR1A1, AKR1B10, AKT1, ALDH1B1, ALDH3B1, ALG11, ANAPC5, AOC2, AOC3, APH1B, ARHGEF12, ATP1A2, ATP1A4, ATP6V1G1, B4GAT1, BAX, BCKDHA, BDH1, BIRC3, BLNK, BMAL1, C1QC, CACNA1A, CAPZA1, CCNE2, CD4, CD48, CD81, CD86, CD8B, CDC42, CDK1, CHST2, CHSY3, COLEC12, CREB3L4, CREB5, CSAD, CTSG, CYP19A1, CYP1B1, CYP2E1, DECR2, DHFR, DHRS9, EIF4EBP1, ELK1, ELOVL2, ENPP3, ERBB4, EXOSC8, EXTL3, EZH1, FCER1A, FDFT1, FGF17, FOLH1, FUCA2, GABARAPL2, GABRG1, GALNT11, GART, GCG, GCK, GGCX, GNAI2, GNAO1, GNAS, GNB4, GNL3L, GPT2, GPX6, GRIN2A, GRK4, HACD4, HAGH, HDC, HEXA, HHIP, HKDC1, HMGCLL1, HOGA1, HSPA1A, HYAL4, IL12B, IL5, INPP5B, ITGA3, KCNJ3, LAMA5, LCAT, LCP2, LIG4, LTC4S, MAP2K1, MAP2K2, MAPK10, MAPK12, MAPK8, MARCKS, MKNK2, MME, MMP2, MOB1B, MPST, MYC, MYLK3, NAT1, NFKBIA, NFS1, NMNAT2, NOS1, NR3C2, NRAS, NT5C1B, NUP133, ORC6, PAH, PAPSS2, PCCA, PCK1, PFKL, PGLS, PIGA, PIK3C2B, PIK3CB, PIK3R1, PIWIL4, PLA2G4C, PLA2G4E, PLCB4, PNLIPRP2, POLD3, POLE4, POLR1H, PPP2R2A, PPP3CC, PRKACA, PRKAG1, PRKCG, PSME3, PTK2B, PTPRF, RASGRP3, RIGI, ROCK2, RPA3, RPL5, RRAGD, SAT2, SEMA3G, SEPSECS, SHANK3, SLC19A2, SLC27A1, SLC27A5, SLC9A3, SNAP29, SP1, ST3GAL6, ST6GAL2, ST6GALNAC3, STAT3, TAF13, TBL1XR1, TNC, TNFRSF1A, TNFSF11, TPI1, TST, TUBB2A, UBE2E2, UBQLN4, UGT1A9, UNC13B, UNG, UQCR10, UQCRC1, USP39, VEGFA, WASF2, WNT4, XYLB, YWHAE
Column: supp_gr.240093.118_Supplemental_Table_S5.xlsx-C-Unnamed_9
Caption: Supplemental Material

Genes (195): ABCG8, ACADSB, ACO1, ACOT4, ADCY1, ADCY3, ADCY4, ADCY7, ADCY8, ADRB3, ADSS1, AKT2, ALDH1A3, ALDH2, ALDH3A1, ALDH3A2, AMD1, ANAPC4, ANAPC5, AOX1, APC, ARHGDIG, ARRB1, ASAP1, ATF4, ATP1B2, ATP2A3, ATP5MF, ATP6V1D, ATP6V1F, B3GALNT1, B3GALT2, B3GALT6, B3GAT1, B3GAT3, BAAT, BCL2L11, BDH1, CCND1, CD38, CDIPT, CEL, CHST4, CLPB, CLTB, COL6A3, CPT2, CREB3L1, CREB5, CSF1R, CSNK2A1, CTU1, CYB5R3, CYBA, CYP2E1, DDX23, DEGS2, DIAPH2, DTX4, EGFR, EIF2AK3, ESR1, FABP5, FGF12, FLAD1, FOLR1, FTH1, GAA, GABBR2, GABRG1, GALNS, GALNT4, GATM, GGA1, GNAI1, GNAQ, GNG4, GOT1, GPER1, GPHN, GPT, GRIN2B, GRIN3A, GTSE1, GUCY1A1, GUCY1B1, GXYLT2, HADH, HAO1, HK3, HPD, HSD3B7, HSPA4, IDH3B, IDI2, IFNA2, IFNG, IKBKB, IL5, ITGA3, ITGA4, JAG2, KCNJ9, L2HGDH, LDHAL6B, LPAR1, LTBR, MAN1A2, MANBA, MAOB, MAP3K7, MAPK13, MCAT, MCM2, MFN1, MGLL, MMAB, MMUT, MRPL4, MTHFD2L, NLN, NMNAT3, NOTCH4, NTPCR, NUP153, OGDHL, PAK1, PAK3, PANK3, PARP1, PCK1, PDE3A, PGP, PIGM, PIK3AP1, PIK3CD, PIK3R2, PIK3R3, PIK3R5, PLA2G2D, PLA2G4D, PLA2G5, PLCD3, PMM1, PMS2, PNLIP, POLD3, POLR3B, POLR3D, PPP1R3E, PPP2R1A, PPP2R3A, PPP3CB, PRKCG, PRPS1, PSAT1, PSMC4, PTGS2, RAC1, RAD21, RALA, RAP1B, RELA, RFC1, ROCK2, RPS6KA5, RXRA, SAP18, SC5D, SDHD, SETD1B, SHANK1, SHC3, SLC2A5, SLC46A1, SLC9A1, SMAD4, SNAP29, SQOR, ST3GAL5, STAR, SULT2A1, SYNJ2, TNFRSF11B, TSLP, TXNRD1, UGP2, UQCRFS1, USP15, VTCN1, WARS2, XRCC6, XRN1, YKT6, ZAP70
Column: supp_gr.240093.118_Supplemental_Table_S5.xlsx-C-Unnamed_10
Caption: Supplemental Material

Genes (196): ABAT, ABCC6, ACE, ACOX1, ACSL3, ADCY3, ADPGK, AK5, AKT1, ALDH7A1, AMDHD1, ANAPC4, ANGPT4, AP2M1, APIP, ARAF, ASAH1, ASAP2, ASPNAT, ATF4, ATG5, ATP1A1, ATP1A4, ATP1B1, ATP6V0D1, B3GNT2, BRCA1, C1D, CACNA1D, CACNA1I, CAMK2G, CAMP, CASP9, CCL5, CD3D, CDC27, CHST7, CLN5, COL5A2, COL6A5, COQ6, COX6A2, CREB3, CREB3L3, CTH, CXCL9, CYP7B1, CYTH1, DAO, DGKK, DLD, DYNLL2, EFNA4, EIF1B, ENPP1, ENTPD5, EPHX2, ERBB2, ERCC3, ETNK2, ETS2, FABP2, FADS1, FBXL3, FGF8, FOS, FXYD2, FZD6, GABRA6, GABRE, GABRG1, GAD2, GALNT5, GDF7, GGH, GGT6, GNAS, GNG4, GOT2, GPX5, HADH, HAO2, HMBS, HMGCL, HMGCS2, HRAS, HS3ST5, HSD17B7, HYAL2, IDH3G, IDNK, IFNB1, IKBKG, IL2, INPP1, INPP5A, IRS1, ITGAM, ITPR3, KCNJ6, KIT, LFNG, LIF, LIPE, MALT1, MAP2K5, MAPK1, MAPK10, MAPK13, MBD4, MDH1, MDM2, MECR, MS4A1, MSH2, MTHFD1, NEU3, NGFR, NOS1, NOS2, NOX1, NRG1, PAFAH1B3, PCK2, PDE2A, PDE6C, PDGFA, PDSS1, PGM2, PIGK, PIK3CA, PIK3CB, PIK3R5, PKD2L1, PLA2G2E, PLA2G4A, PLA2G4C, PLA2G6, PLCB4, PLIN5, PLK1, PLK2, PLOD3, PNLIPRP1, PNPO, POLA2, POLR3A, POLR3G, POMGNT2, PPARA, PPP1CA, PPP2R5A, PRF1, PRKAA1, PRKACB, PRKCA, PRPS1, PSMB1, PSTPIP1, PTGS2, RASSF1, RETSAT, ROCK2, RPL23A, RPN2, SAR1B, SCARB1, SCD5, SLC19A1, SLC2A2, SLC33A1, SLC9A3, SOS2, SOX2, SPOPL, SRP72, ST8SIA1, SULT2A1, SUOX, TAT, TCF7, TCIRG1, TDO2, THRA, TNFSF11, UGP2, UGT1A10, UGT2A1, VAMP5, VASP, WASHC4, WDR3, WNT11, WNT3A, XRCC4, YWHAB
Column: supp_gr.240093.118_Supplemental_Table_S5.xlsx-C-Unnamed_11
Caption: Supplemental Material

Genes (198): ABAT, ABCA13, ABRAXAS1, ACADS, ACAT1, ACOT2, ACSF3, ADCY1, ADCY2, ADCY3, AGRP, AGT, AK2, AKT1, AKT3, ALDH1L1, ALDH3A2, AMBRA1, AOX1, AP3M1, APOA5, ARG2, ATM, ATP1B2, ATP1B3, ATP6V1C1, ATP6V1F, ATP6V1G3, AZI2, B4GALT1, B4GALT6, BAD, BDKRB1, BET1L, BEX3, BHLHE41, C1GALT1C1, C3, CACNA1D, CACNA1F, CALCR, CALM2, CALML3, CASP8, CAT, CBR3, CCL5, CCND3, CD40LG, CDC27, CDO1, CFTR, CHRM2, CHST12, CNTFR, COL4A2, COX6C, CREB3L1, CREB3L4, CRK, CSN2, CXCL2, CYP24A1, CYP46A1, CYP7B1, DAXX, DGAT1, DGKQ, EGR1, ELOVL6, EVC, EXOSC1, F13B, FAHD1, FASN, FGF2, FOLH1, FOS, FPGS, FUCA1, FUT2, FZD2, FZD7, GABBR2, GLS2, GMPPB, GNAT1, GNAZ, GOT1, GRIA1, GSTT2, GUCY1A2, GUSB, GZMB, HGSNAT, HK3, HMGCL, HNF1A, HRAS, HSD17B6, ID3, IDH2, IGF1, IL3RA, ITGB8, ITK, KCNK3, KCNMA1, KL, KYAT3, LAMB2, LAP3, LDHAL6B, LIPG, LPCAT1, MAD2L2, MAOA, MAP2K1, MAP2K2, MAPK1, MAPK12, MAPK3, MCM6, MLYCD, MYL9, NFATC1, NFKB1, NRBF2, PABPC5, PAK3, PARD6B, PEX19, PFKP, PGM2, PIGQ, PIK3CA, PIK3R5, PLA2G10, PLA2G2D, PLA2G2F, PLA2G4B, PLA2G4C, PLAAT3, PLCB3, PLCB4, PLCG1, PLPP2, PNPT1, POFUT1, POLD1, POLD2, POLE3, POLM, POLR3C, PPCDC, PPP3CA, PQBP1, PRKACB, PRKCA, PRKCQ, PSMB6, PTGS2, PYGL, RAB3A, RAG1, RASSF2, RBPJL, RCE1, RHOA, RIPK3, ROCK1, SDS, SEC31A, SLC26A4, SLC38A3, SMC3, SRC, ST3GAL3, ST8SIA5, STAMBP, SUCLA2, SUCLG2, TAF11, TEAD4, TNFRSF13C, TNFSF15, TPH1, TRADD, TRPC1, TST, UGT2A1, UTP18, UXS1, VASP, VEGFB, VKORC1L1, WASL, XYLT2
Column: supp_gr.240093.118_Supplemental_Table_S5.xlsx-C-Unnamed_12
Caption: Supplemental Material

Genes (202): ABAT, ABCA6, ACAT2, ACER2, ACSBG2, ACTR3, ADCY1, ADCY5, ADCY9, ADH4, ADO, AK7, AKT2, ALAS2, ALDH3B1, ALDOC, ALG14, ALOX5, ARAF, ARHGDIB, ASGR1, ATP1B4, ATP6V0C, B3GNT7, B4GALNT1, BECN1, BMP5, BMP8A, BRAF, BTD, C3AR1, CACNA2D2, CASP8, CCND1, CD14, CDC42, CERS3, CLDN5, CNDP2, CNOT4, COL10A1, COL4A1, COLGALT1, CREB1, CTSB, CTSG, CYP17A1, CYP51A1, DET1, DPYSL5, EGFR, EHHADH, FGF18, FXYD2, FZD6, GABARAPL1, GABRE, GADL1, GCNT1, GGTA1, GLI2, GNA11, GNG10, GNG8, GNGT2, GNPAT, GOT1, GPR119, GRIA2, GUCY1A2, GUSB, GYS2, HADHB, HAO1, HDAC1, HGSNAT, HKDC1, HPD, HS3ST3B1, HSD17B10, HSD17B4, HSP90B1, HTR2C, IDH1, IDH3B, IGF1, IL12A, IL33, IMPDH1, IQGAP1, JUN, LAMTOR1, LAT, LATS2, LEPR, LTB4R2, LYPLA2, MAD2L2, MAOA, MAP2K2, MAPK1, MAPK13, MAPK3, MAPK8, MOCS1, MOGAT1, MPST, MSH3, MTHFD2, MTR, MVK, MYD88, NCAM1, NEU1, NOS1, NOTCH1, NQO1, NT5M, OGDH, OXCT1, PAICS, PAIP1, PAK1, PARD6G, PCCA, PCK2, PDE1B, PDE6A, PDPK1, PFN4, PGM3, PHKA1, PIGC, PIK3CB, PIK3R2, PIK3R3, PKLR, PLA2G1B, PLA2G2D, PLB1, PLCB2, PLCG1, PLCG2, PLD2, PLOD3, PNP, PNPLA2, POLE, POLE2, POMK, PPIP5K1, PPP2CA, PPP4R3A, PRKAB2, PRKG2, PSMA3, PTTG1, RAB5A, RAF1, RALA, RAP1B, RASGRP1, RELA, RELT, RFXAP, RNASEH2C, ROCK2, RPA1, RPL14, RPS6KB1, SAR1A, SCD5, SDSL, SHC2, SLC18A3, SLC38A3, SLC6A19, SLC9A1, SMAD2, SNW1, ST8SIA1, STK4, STX1B, SUCLG1, TAF4, TBC1D4, TFDP1, TICAM2, TKTL1, TPM4, TREH, TRPV5, TUBA4A, TYMS, TYRP1, UGT2A2, UGT2A3, UQCRQ, UST, VTN, WNT3A, XRCC5
Column: supp_gr.240093.118_Supplemental_Table_S5.xlsx-C-Unnamed_13
Caption: Supplemental Material

Genes (196): ACADM, ACO2, ACOX2, ACSL1, ACTC1, ADCY1, ADCY4, ADORA1, ADRB2, AGPAT5, AIRE, AK1, AKT1, AKT3, ALDH1A3, ALDH3B2, ALOX15, ALOX5, AMT, AP1M1, APPL1, ARF3, ATP1A2, ATP1B3, ATP5PD, ATP6V0D2, ATR, B4GALT1, B4GALT3, BAX, BCL2, CACNA2D2, CACNG3, CALM2, CALML3, CALML4, CALR, CCL25, CD22, CD4, CDK1, CDKN1B, CFH, CFTR, CHRM3, CHRNA7, CHST1, CHST3, CKB, CLOCK, CNGA1, COL2A1, CREB3, CREBBP, CTNNB1, CYB5R1, CYLD, CYP1A1, CYP27B1, CYP7A1, DHFR, EEF2, EGFR, EPO, FCGR2B, FEN1, FGF8, FZD9, G6PC2, GALNT1, GGT7, GIP, GLA, GLG1, GLUD1, GNA11, GNA12, GNG2, GOSR2, GPT2, GRIN2D, GTF2H1, GUCY1B1, HACD1, HADH, HK1, HMGCLL1, HOMER1, HSPA8, HYAL3, IFNA14, IGF1, IKBKG, IL15, IL1B, IL20, ILK, IMMP1L, INMT, ITGA2, ITGA5, ITPR1, JUN, KL, LDHC, LNPEP, LPIN3, MAN2B2, MAP2K1, MAP2K4, MAP3K7, MAPK1, MAPK14, MAPK9, MCM3, MGAT5B, MRAS, MRI1, MYD88, MYH9, NCK2, NDST2, NF2, NHERF2, NNMT, NR1I3, NR4A2, NRAS, NUDT2, PABPC1, PDE3B, PDGFRB, PDHA2, PDSS2, PFKL, PHGDH, PHKB, PI4KB, PIGZ, PIK3CB, PIP5K1B, PKM, PLA2G2E, PLA2G4A, PLA2G4B, PLA2G4F, PLCB1, PLD4, PLIN1, PLPP1, PMAIP1, POLD4, POLR3B, POLR3F, POLR3GL, PPARGC1A, PRDM9, PRKCD, PRKCG, PSME4, PYCR1, RAPGEF1, RASGRF1, RBM17, RBPJ, RFC3, RGN, RGS9, RPL10, RPS6KA2, RPS6KB1, SARS2, SCARB1, SCNN1G, SLC23A1, SLC2A1, SOS1, SOS2, SPOP, SPR, SSBP1, SSTR2, ST3GAL2, STX1B, TAB2, TAF6L, TCF3, THOC5, THY1, TP53, TPO, TUBB1, UBR5, UPB1, UROC1, YWHAE
Column: supp_gr.240093.118_Supplemental_Table_S5.xlsx-C-Unnamed_14
Caption: Supplemental Material

Genes (191): ABCA7, ACAA2, ACAT1, ACAT2, ACIN1, ACP1, ACSL5, ACSM5, ADCY3, ADCY5, ADCY6, ADCY8, AK2, AKT1, AKT2, ALDH1A3, ALDH3A2, ALG5, APC2, AQP7, ATF4, ATG4D, ATP1A3, ATP6V0A4, ATP6V0D2, B3GNT3, B4GALT2, BARD1, CACNG4, CALML4, CAMK2B, CAMK2G, CCR9, CD3E, CDC42, CERS2, COLGALT2, COX7B, CPB1, CPT1B, CPT1C, CRPPA, CRTC2, CRY2, CTSF, CYP2U1, CYP39A1, DAAM2, DCP2, DDC, DDOST, DEGS2, DHCR24, DYNC2H1, E2F2, EHMT2, EIF4E, EIF4EBP1, ENOPH1, ESR2, EXTL1, FADD, FARP2, FAS, FCSK, FECH, FLT1, FMN2, FOXO1, FUT8, FXYD2, G6PC3, GABRB3, GALNTL6, GBA1, GLB1, GLUL, GNG10, GNG13, GOT2, GPAA1, GPD2, GPX1, GRB2, GRM7, GSPT2, GSR, GSTO1, GUCY1A2, GUCY2F, HARS2, HK3, HMGCL, HPSE2, IDH1, IDH2, IGF1, IL17D, IL9, IMMP2L, INPP4B, ITPK1, ITPR3, IZUMO1R, KAT2B, KIF3A, LCK, LIG1, MAP2K2, MAPK1, MAPK11, MAPK12, MAPK3, MCEE, MGAM, MGLL, MLYCD, MRGPRD, MTHFR, MYL12B, NAT10, NCBP2, NGFR, NMNAT1, NPY1R, NR1H4, NR1I4, NRG3, NTHL1, OXSM, P2RX2, P2RY2, PCCB, PCLO, PCNA, PFKM, PGAM1, PIK3CB, PKLR, PLA2G2C, PLA2G2D, PLA2G3, PLA2G4C, PLA2G5, PLCB1, PLK1, PNLIP, POLR3A, POLR3H, PPP2R3A, PPP3R2, PRKACA, PRKCB, PRPS2, PSMB11, PTS, RAB5C, RAC2, RAD50, RAF1, RFC2, RHOT2, RIMS1, RUNX1, RYK, SERPINC1, SGK2, SLC5A1, SLC6A3, SMARCAD1, SOS2, SP1, SRC, ST3GAL2, STK11, SUCLA2, TAF15, TAP2, TFRC, TRAF5, TSC1, TXNRD2, TXNRD3, TYK2, UBE2A, UGT1A10, UGT2A3, VTI1A, WWC1, XYLT2, YAP1
Column: supp_gr.240093.118_Supplemental_Table_S5.xlsx-C-Unnamed_15
Caption: Supplemental Material

Genes (195): ABCB8, ACACB, ACOT1, ACSL6, ADCY2, ADCY6, ADCY8, ADORA1, AFMID, AK4, AK6, AKT1, AKT3, ALDH1B1, ALDH7A1, ALDH9A1, ALDOA, ALPL, AMD1, AOX1, ATIC, ATP1A3, ATP2B1, ATP6V0A4, ATP6V0D1, ATP6V0E1, ATP6V1C1, B3GALNT2, B3GALT1, B3GALT6, B4GALT1, BCL10, BIRC7, BMPR1B, BTK, CACNA1C, CACNA1S, CACNB4, CACNG4, CAD, CALCOCO2, CALM1, CALML3, CAMK2G, CANX, CD36, CDKN1A, CDKN2B, CERS3, CLDN6, CPS1, CRB3, CREB1, CRH, CRKL, CSF3, CTBP1, CTRB1, CTSA, CTSS, CYP8B1, DAO, DCXR, DGKE, DLL4, DPYS, EGF, EIF4E1B, ELOVL3, ELOVL6, ENO3, EP300, FEN1, FLNB, FUT1, FZD4, GABRA3, GAD1, GANAB, GCK, GGPS1, GLS, GMPPA, GNAS, GNB1, GNB4, GNG3, GNGT2, GNRHR, GNS, GP1BB, GPT2, GRIN2D, GRM4, GSK3B, GSTK1, GSTO1, GSTZ1, HCN4, HKDC1, HMGCS1, HSD17B12, HTR6, HYKK, IFNA6, IKBKB, IKBKG, IL2, IL21, IL5, ITPA, ITPR2, JAK2, LATS1, LFNG, LILRA6, LPIN1, LRAT, MAGOHB, MAP2K1, MAP2K3, MAPK10, MAPK3, MAT1A, MBOAT1, MOGS, MTFMT, MYH7, NDST3, NEU4, NEUROG1, NFKB1, NME2, NOTCH3, NR1I4, PCCB, PCK1, PDGFB, PIGW, PIK3CA, PIK3CD, PIK3R2, PIK3R4, PIP4K2C, PLA2G12B, PLA2G4C, PLA2G4E, PLAAT3, PLAT, PNPT1, POLR2L, POLR3GL, PPP1CC, PRKDC, PRPS2, PSMC3, PSTK, PTPN6, RAB11B, RALGDS, RAPGEF6, RDH10, RFC5, RFXANK, RNPS1, ROCK2, RORC, RPA3, RPL13, RPS6, SCARB1, SEC11A, SEMA4C, SHH, SLC12A2, SLC16A10, SLC2A4, SLC4A1, SLC5A5, SNAI1, SQLE, ST6GALNAC1, ST8SIA1, STAT3, STX4, SYF2, TAF9B, TIRAP, TKTL1, TUBB2B, TXK, UBA1, UIMC1, WDR59, WNT5B
Column: supp_gr.240093.118_Supplemental_Table_S5.xlsx-C-Unnamed_16
Caption: Supplemental Material

Genes (194): A4GALT, ABCD1, ABHD6, ACAT1, ACAT2, ACER1, ACO2, ACOT1, ACOX1, ACSM4, ADCY1, ADCY3, ADCY7, ADCY8, ADCY9, ADCYAP1R1, ADH4, ADIPOQ, ADRB2, ADRB3, AK7, AKT1, ALDH1A3, ALDH2, ALDH3A1, ALDH3B2, ALDOC, ALPL, AMACR, AR, ARHGDIA, ATF6B, ATP1A2, ATP1A4, ATP2A2, ATP6V1A, ATP6V1G2, B3GAT3, BCAT1, BCL2L1, CACNA1C, CACNA1S, CALML3, CAMK2D, CARD10, CASP7, CASP9, CCL1, CCND1, CCND2, CCNE2, CDK4, CEBPB, CGAS, CHPF2, CLTB, CPA3, CPEB2, CPEB3, CR2, CREB3L2, CTNND1, CXCR4, CYFIP2, DGKB, DGKG, DIABLO, DLG1, DVL2, E2F5, EGFR, EHHADH, ENPP1, F10, FGF11, FNTA, FOXO6, FRMD6, FUT7, FZD10, FZD4, GAA, GABRA3, GATB, GGT5, GLS, GNAI1, GNAS, GNAT2, GNB1, GNG10, GOSR1, GRIN3B, GTF2A1L, HADHB, HAO1, HEXB, HIF1A, HTR1F, IARS1, IGF1R, IKBKE, IL7R, IMPA1, ITGB6, JUNB, KCNMB1, KIF5B, KLK1, KMO, KRAS, LCT, MALT1, MAN1B1, MAN2B1, MAOB, MAP2K7, MAP3K14, MAPK1, MAPK13, MAPK3, MED1, MGST1, MPI, MPST, MSI2, MSMO1, MTHFR, MYLK, NADSYN1, NAGLU, NCF1, NDUFA8, NOX1, NUMBL, NXF3, P2RX3, PABPC1, PDHA1, PFKP, PGD, PIAS1, PIGN, PIK3CA, PLA2G10, PLA2G4C, PLA2G4F, PLPP1, POGLUT1, POLD3, POLR2B, POMT2, PPARA, PPP1CB, PRKAA1, PRKACA, PRKCI, PRKCQ, PSMB7, PXMP4, RAD51B, RBMXL1, RCAN1, RFC2, RIMKLB, RIPK1, RPA1, RPS6KB2, RRM1, RSL24D1, RXRA, RYR2, SEC11C, SGMS1, SH2D2A, SIK1, SLC19A1, SMOX, SOD2, SRC, ST3GAL1, SUCLG2, TACR2, TCF7, TGFB1, TGFBR1, TPI1, TRPV6, TXNRD3, UGT1A9, WASL, XPNPEP2, XRCC1, ZIC3
Column: supp_gr.240093.118_Supplemental_Table_S5.xlsx-C-Unnamed_17
Caption: Supplemental Material

Genes (190): ABCG4, ABCG8, ACOT2, ACTG1, ACTR2, ADCY4, ADCY7, ADCY8, ADCY9, AGTR1, AKR1D1, AKT1, AKT2, ALDH2, ANAPC4, AOC2, AOX1, ARAF, ARG1, ARG2, ASAH1, ASL, ATF2, ATG13, ATG4C, ATP1A3, ATP1A4, ATP6V0A1, AWAT2, B4GALT1, BAIAP2, BBC3, BHMT, BTRC, CACNA1D, CACNA1S, CACNB2, CALM2, CAMK2A, CCND1, CD40, CD80, CHRNA4, CHST13, CLDN3, CPT1A, CREB3L4, CREB5, CSNK1E, CXCL13, CYP1A2, CYP2S1, DAGLA, DNM1, ELOVL2, ENGASE, ERCC4, EXT2, F2RL3, FGFR3, FOLR2, FOXO4, FXYD2, GALNT16, GGCT, GNAI1, GNG10, GNPDA2, GPD1, GTF2H1, GUCY2D, HACD1, HACL1, HADHA, HEXB, HIBCH, HK1, HNMT, HSD3B1, HSP90AB1, IDH3G, IDS, IFNA14, IGF1, IKBKB, IL17C, IL5RA, IL6, INPP1, INPP5J, INPPL1, KCNJ6, KMT2E, KYAT1, KYAT3, LAMC2, LIPA, LPAR3, MAPK10, MAPK13, MAPK14, MAPK3, MAPK9, MBTPS2, MCM4, MGAT1, MGAT5B, MITF, MMUT, MRE11, MTAP, MTHFS, MTOR, MVD, MYLK, NAGS, NME2, NOTCH1, NOTCH2, NUDT12, PABPC4, PAFAH1B2, PAK2, PAK3, PAK4, PANK2, PARD6A, PARP3, PCCB, PCK2, PDHA1, PFKL, PFKM, PIK3CD, PIK3R2, PLA2G12A, PLA2G4F, PLCD3, PLIN2, PMM2, POLR2G, POLR2I, POMT2, PPP1CA, PPP3CB, PPP3CC, PRKACA, PRKACB, PRKCB, PRPS1L1, PSMC1, PTGIR, PTGIS, RAB11B, RAPGEF3, RGN, RPS4X, RPS6KB1, SEC62, SGPL1, SHC4, SLC12A7, SLC38A1, SLC4A2, SLC8A2, SMAD5, SOS1, SSBP1, STAT5A, SYK, TAT, TBX21, TCIRG1, TEK, TGFB3, THOC1, TKTL1, TNFRSF1A, TUBA1B, TXNIP, UBE3B, UGT1A10, UGT2A2, UQCRFS1, VAMP1, WNT8A, WWC1, YARS1, YWHAQ, ZBTB17
Column: supp_gr.240093.118_Supplemental_Table_S5.xlsx-C-Unnamed_18
Caption: Supplemental Material

Genes (186): ABCC8, ABCD1, ABCG2, ACAA2, ACAT1, ACE2, ACO1, ACO2, ACOX3, ACSL4, ACSL6, ACTB, ACVR2A, ACY1, ADCY4, ADCY5, ALDH1B1, ALDH3A2, ALDH7A1, ALDH9A1, ALDOA, AOC3, AQR, ASL, ATP1A4, ATP1B2, ATP2B3, ATP6V1C1, ATP6V1G3, B3GALNT1, B4GALT1, B4GALT5, BAK1, BCL2, BCL3, BECN1, CACNA1A, CACNA1C, CACNA1F, CALM1, CALM3, CARNMT1, CCL2, CD19, CD3D, CDK6, CDON, CEPT1, CHRM2, CPEB4, CREB1, CRYL1, CSNK2A2, CTH, CXCR1, CYP11A1, DRD2, DSE, DYNC1I2, EFL1, EGFR, EHHADH, ELN, ENPP3, FASLG, FLNB, FLT3LG, FSHR, GABARAP, GAD2, GADD45A, GALC, GBA2, GLCE, GLUD1, GMPPB, GNAQ, GNB1, GNB3, GNPTG, GRIA3, GRIN2A, GSK3B, GSTM4, GSTM5, HADHA, HK2, HMGB1, HRH3, HSPG2, IFNG, IL1B, IL2RG, IMPA2, INSR, IRF7, ITPR2, JAM3, LDLR, LMBRD1, LYPLA1, MAML2, MAP3K7, MAPK1, MAPK14, MAPK3, MDM2, MGAT4D, MIF, MTFMT, MUS81, NAPRT, NDUFS8, NFATC1, NFATC2, NFKBIA, NFKBIB, NOS3, NSMAF, NUDT2, NUP210, OGT, ORAI3, PAPSS2, PDGFC, PDGFRB, PGM1, PI4KB, PIGO, PIGQ, PIK3CA, PIK3CB, PIK3R1, PLA2G10, PLA2G2A, PLA2G4D, PLA2R1, PPP2CB, PPP2R1A, PPP3CA, PPP3R1, PPT1, PRKAA1, PRKAA2, PRKAR2A, PRKCA, PRKCB, PRPS2, PSMB9, PTEN, RAD23B, RAP1B, RASSF6, RFC4, ROCK1, SCD, SETDB2, SKIC3, SLC37A4, SMAD4, SNX32, SOAT1, SPAM1, SRC, SSBP1, STAT2, STEAP1, STX6, SYK, TAF7L, TBK1, TKFC, TNFSF11, TP53, TPM1, TTR, UGP2, UGT1A1, UGT1A5, ULK1, UPF2, WASF2, WNT11, WNT6, WNT7B, WNT9A
Column: supp_gr.240093.118_Supplemental_Table_S5.xlsx-C-Unnamed_19
Caption: Supplemental Material

Genes (186): ABAT, ABCC1, ACADM, ACADVL, ACO2, ACOT4, ACSBG2, ADCY1, ADCY4, ADCY6, ADCY8, ADCY9, ADRA2B, ADRB2, AKT2, ALAS1, ALDH1A3, ALDH1B1, ALDH9A1, ANAPC5, APOA1, AQP4, ARG2, ARRB2, ASAP3, ATF6B, ATG101, ATG16L2, ATIC, ATP1A1, ATP6V0B, ATP6V1A, BAK1, BCKDHB, BMP15, BRAF, C2, CACNA1G, CACNB3, CALM3, CASC3, CCL4, CCNA1, CCNG2, CDK1, CDKN1A, CEL, CELA2A, CHRNA7, CKMT2, COASY, COX15, CSGALNACT1, CXCL3, CYB5R5, CYP2E1, DCTN1, DGKK, DHCR7, DVL1, EARS2, EGFR, EIF4EBP2, ENPP3, ENPP6, EZH2, FBXW11, FGF17, FPR2, FUT4, G6PC3, GABRB2, GALNT15, GNAO1, GPT, GRIA3, GSTA2, GSTM2, GUCA1B, GYS1, HCK, HEXA, HMGCS2, HS6ST1, HSD17B12, HTR1D, HTR6, IGF1R, IMP4, INPP4A, IRS1, ITPR1, KIF5B, LCP2, LDHAL6B, LPAR4, MAML1, MAN2A1, MAOB, MAP2K2, MAP2K7, MAP3K1, MAPK1, MAPK11, MAPK14, MAPK8, MAPK9, MDH2, MET, MFNG, MIF, MRPL12, MYC, NFKBIA, NKD1, NTNG1, PABPC4, PAK6, PARP4, PCK1, PCNA, PCYOX1, PFKM, PFKP, PGAM2, PGAP1, PIK3R2, PLA2G12A, PLA2G12B, PLA2G15, PLA2G4C, PLA2G4E, PLCB1, PLCB3, POLR1B, POLR3F, PPP2R2A, PRKCE, PSMD11, PTEN, RAF1, RBM25, RBPJL, RFC5, RIMS2, RPA1, RPIA, RXYLT1, SAV1, SDHC, SGMS2, SHMT2, SLC17A6, SLC25A17, SLC38A2, SLCO1C1, SMURF2, SOCS7, SPAM1, SQSTM1, SRC, SRP19, SSH3, STIM1, STK11, STX11, SV2A, TAB1, TAF8, TANK, TAP1, TKFC, TLR9, TNF, TNFRSF13C, TOP3B, TP53, TPI1, TRAM1, UBC, UBE2C, UGT1A5, UGT1A9, UPB1, WNT2, WNT9B
Column: supp_gr.240093.118_Supplemental_Table_S5.xlsx-C-Unnamed_20
Caption: Supplemental Material

Paper: PMC6442391 (part 1 of 6)
